Paper: PMC7576210 (part 1 of 4)
Gene lists read by software from the paper's tables and supplementary files (Rummagene). Names were converted to human gene symbols, whatever the organism studied; row order is not kept.

Column: 41598_2020_73706_MOESM3_ESM.xlsx-Brain-scf000119_5395; 41598_2020_73706_MOESM3_ESM.xlsx-Heart-scf000119_5395; 41598_2020_73706_MOESM3_ESM.xlsx-Common-scf000119_5395
Caption: Identification and prediction of target mRNAs was performed on all DEmiRs (Fig. 2A, Fig. **S2**)  Supplementary Table S2
Genes (22): ALDH4A1 ANKS4B ATAD2B BTBD2 CDV3 CREBRF CSNK1G2 DACT1 GLCCI1 KLHL28 L3MBTL1 MAZ MRTFB PRCP RACGAP1 RAP1GAP2 SEC14L2 SKP1 SPIRE1 TCF7 TRHDE ULK2

Column: 41598_2020_73706_MOESM3_ESM.xlsx-Brain-scf000152_19859
Caption: Identification and prediction of target mRNAs was performed on all DEmiRs (Fig. 2A, Fig. **S2**)  Supplementary Table S2
Genes (348): A2M AANAT ABCC5 ACAP3 ACTN4 ACTR2 ADAMTS8 ADCY3 AFDN AK2 AKT1S1 ALKBH2 ALYREF ANKRD11 ANKRD39 ANO6 ANO7 ANXA4 AP1G1 ARFGEF1 ARHGAP23 ARHGAP44 ARID1A ARSG ARV1 ASPHD2 ATG16L1 B4GALNT1 BCAT1 BDH1 BLOC1S5 BNIP2 BNIP3L BPHL BPNT2 BSG BTBD19 BTBD2 CACNG7 CAMK2A CARMIL2 CASKIN1 CASZ1 CBL CBX7 CCDC12 CD300C CD81 CDC34 CDH24 CDK5R1 CEL CELF3 CERK CERS1 CHST3 CLCF1 CLCN5 CLCN6 CLEC7A CLPB COMP CPLX2 CPNE1 CRTC1 CSMD2 CSNK1E CSNK1G2 CTSF CYSLTR1 DDIT3 DENND5B DET1 DIPK1C DLG4 DMPK DMWD DNAJC15 DTNBP1 E2F4 EFCAB5 EFR3A EGFR EIF4ENIF1 ELOVL5 ENDOV EP300 EPB41 EPHB6 ERMP1 ERRFI1 ETV7 FAM13C FAM180B FAM3A FARP1 FASTK FFAR3 FGFR4 FSCN1 FUNDC2 GALR1 GANAB GAREM1 GCNT7 GFER GIGYF1 GPER1 GPR157 GRAMD2B GRAMD4 GTF3C4 HACL2 HDLBP HEY2 HGH1 HLA-B HLA-DPA1 HOXB5 HOXC6 HPCAL4 HSP90AA1 HTR2C HYDIN IGSF11 IKZF1 IMPA2 INSRR IQSEC1 IRAG2 IRAK1 ISCA2 ITCH ITGB8 JUP KDM8 KIAA0319L KIAA1671 KLHDC8A KLHDC8B KLHL28 LETM2 LINGO3 LMAN2L LRPAP1 LRRC46 LRRC8D LRRK2 LSM14B LYPLA2 MAML1 MAMLD1 MANBA MAP2K7 MAP4K2 MAP6 MAPDA MARVELD2 MBD6 MBLAC1 MEF2C MEIS1 MEX3A MFSD6 MICAL1 MICU3 MIDN MMP14 MMP15 MOB4 MPND MRPL19 MRTFB MTCL1 MTFR1L MTMR3 MTMR4 MXRA5 MYOZ1 NAA40 NANS NAV1 NCKIPSD NFKB1 NGFR NHERF1 NHSL3 NOA1 NOVA2 NR5A1 NRBP2 NT5DC2 NTRK1 OCRL OLFM1 PAQR4 PARL PCK2 PCYT1B PDE4DIP PDGFB PDK2 PHACTR4 PHLDA3 PHYHIPL PIK3R2 PIK3R3 PITPNB PKP4 PLD2 PLEC PLS3 PLSCR5 PLXDC1 PLXNA1 PM20D1 PNP POMGNT1 POU6F2 PPFIA4 PPIL6 PPM1G PPM1H PPP1R37 PPP6R1 PRADC1 PRC1 PRKAG1 PROKR1 PSAP PSAT1 PSD3 PSMB4 PSMF1 PTX4 QKI RAC2 RAP1GAP RAP1GAP2 RAP2C RAPGEF3 RBPJ RFTN1 RFX3 RING1 RMND5B RNF144B RNF169 RNF185 RNF44 ROCK1 RPS6KB1 RUNDC3A SAMD4B SAMHD1 SCN8A SCNN1B SEPTIN11 SETD3 SEZ6 SFN SFPQ SFXN3 SGSM1 SH2B3 SH3YL1 SHANK1 SHISA6 SHISA7 SIK3 SLC11A2 SLC23A2 SLC25A19 SLC25A44 SLC30A2 SLC30A3 SLC35D1 SLC39A13 SLC45A3 SLC4A2 SLC5A7 SLC8A2 SLIRP SLITRK5 SMPD2 SNX12 SORL1 SP1 SPAG5 SPATA13 SPINK2 SPMIP8 SRCIN1 SRRM3 SRSF12 SSBP3 STK24 STON2 TACC1 TADA1 TAF4 TARDBP TBC1D16 TBC1D8B TBCEL TLCD4 TMEM120B TMEM145 TMEM63B TMEM94 TMOD2 TMPRSS12 TMT1A TMX1 TNXB TOR1AIP2 TRIM7 TRIP10 TSR1 TTC22 TUBB2B TXNDC11 TYW1 UAP1 UBE2M UNC13A USP30 WDR43 WIPF1 WIPI1 XRCC1 YIPF3 ZFTRAF1 ZGPAT ZIC5 ZKSCAN7 ZMAT3 ZMYND10 ZNF148 ZNF180 ZNF217 ZNF384 ZNF420 ZNF462 ZNF569 ZNF618 ZNF704 ZNFX1

Column: 41598_2020_73706_MOESM3_ESM.xlsx-Brain-scf000258_20371; 41598_2020_73706_MOESM3_ESM.xlsx-Heart-scf000258_20371; 41598_2020_73706_MOESM3_ESM.xlsx-Common-scf000258_20371
Caption: Identification and prediction of target mRNAs was performed on all DEmiRs (Fig. 2A, Fig. **S2**)  Supplementary Table S2
Genes (67): AGO3 AGPAT3 ANGPTL4 ANKRD13B ANO7 APC2 APEH AREL1 ARRB1 ASH1L BAZ1B CACNG3 CD200 CDC34 CDK11B CNTF CORO6 DDX51 DELE1 DLC1 DMAC2 DNAAF2 EIF4E2 ENG FAM180B FLCN FNDC4 FPGS GPR19 GRIN1 HDLBP HYDIN KMT2A LHX6 MLLT1 MORN5 MRTFB NMRAL1 NOA1 OCRL OSBPL11 OSBPL6 PCGF2 PIWIL2 PLA2G12B PLAGL2 PLPP2 PMM2 PRKCB PRR11 RANBP3 RAP2C RBM23 RELL1 SAFB2 SPON1 TESC TMEM106B UBE2R2 UBR4 UNC13C USP16 ZBTB16 ZNF598 ZNF618 ZNF704 ZSCAN12

Column: 41598_2020_73706_MOESM3_ESM.xlsx-Brain-scf000549_15459; 41598_2020_73706_MOESM3_ESM.xlsx-Common-scf000549_15459
Caption: Identification and prediction of target mRNAs was performed on all DEmiRs (Fig. 2A, Fig. **S2**)  Supplementary Table S2
Genes (129): ACO1 ACOX1 ACR ADAD2 AGAP2 ANKRD13B ANKRD49 ANXA11 BAIAP2 BAZ2A BBS1 BICRA BTBD7 C1QL2 CABIN1 CACNA1C CACNB1 CDC34 CDK5RAP2 CEP135 CEP350 CEP72 CGN CLEC2B CLIC4 COQ6 CORO6 CPSF4 CRLF3 CRY2 CYP20A1 CYP26B1 DENND1A DERL3 DESI1 DHRS3 DHX37 DTNA DUSP16 EMID1 ETF1 FLCN FNBP1 FNBP1L GIT2 GJB1 GPR12 GRPEL2 GTPBP1 HPGD IL31RA IL6ST ISLR2 ISM2 ITGA7 ITPKB KDM2A KRAS LRRC9 LRRK2 LYPD6B MAMLD1 MAP2K3 MAP3K1 METAP1 MFAP3 MOB1B MOCS2 MPRIP MPZL1 MR1 NABP1 NALF2 NR4A2 NR4A3 NSF OSCP1 PDZD8 PHKG1 PIK3R2 PITPNB PKP2 PLEKHA1 PLPP2 PPARGC1B PPIL6 PTPRE QRICH1 RAB22A RASL11A RCN1 RELL1 RHO RHOBTB2 RHPN1 RNF121 RNF125 RPUSD1 SEC24C SEPSECS SHE SLC2A10 SLC4A4 SLC7A1 SMARCB1 SPAG6 STAC STAG2 SUOX SYPL1 TAFA1 TARDBP TARS2 TAX1BP1 TIMM17B TMEM183A TMEM255A TRIM47 TRIM7 TSPAN12 TTBK1 WDR24 WIPI1 WTIP XDH XKR7 ZGPAT ZNF268 ZZEF1

Column: 41598_2020_73706_MOESM3_ESM.xlsx-Brain-scf000063_9938
Caption: Identification and prediction of target mRNAs was performed on all DEmiRs (Fig. 2A, Fig. **S2**)  Supplementary Table S2
Genes (673): AAAS ABCA1 ABCA2 ABCA5 ABCC2 ABCC3 ABI2 ABITRAM ABL1 ACACA ACAD8 ACO1 ACOT8 ACP5 ADAMTS16 ADAMTS6 ADD1 ADD2 ADGRB2 ADGRG1 ADIPOR1 ADPGK ADRB3 AFF2 AGPAT2 AIFM3 AK1 ALG6 AMY1A ANAPC4 ANKFN1 ANKLE2 ANKRD11 ANKRD40 AP1M1 AP2B1 AP3D1 AP3S1 AQP7 ARHGAP33 ARHGEF10L ARHGEF17 ARSG ARVCF ASB8 ASIC1 ATP11B ATP5PB ATP6AP2 ATPAF1 AZI2 B4GALT5 BCAT1 BCL7B BCS1L BEND4 BICDL1 BMP15 BNC1 BNC2 BNIP2 BORA BORCS8-MEF2B BRAP BRSK1 BRWD3 BSG BTBD17 C1GALT1 C1QTNF1 C1QTNF7 C2CD2L CACNA1C CACNG7 CAMK4 CAND2 CANX CAPRIN2 CARNS1 CASKIN1 CAVIN4 CBLN1 CBX7 CBY1 CCAR2 CCDC134 CCDC138 CCDC71 CCM2 CCNY CCNYL1 CCT7 CD164 CD276 CD58 CD72 CDC6 CDCA7 CDK19 CDK5R1 CDKN1B CDO1 CEACAM21 CELF1 CEP43 CETN3 CFAP36 CFAP52 CFLAR CHD5 CHKB CLCF1 CLCN2 CLCN7 CLTRN CMC4 CMIP CMTR1 CNGA4 CNOT2 CNOT3 CNPY1 COG6 COL15A1 COL19A1 COMP COPS8 COQ10A CPNE3 CPTP CRAT CRCP CREB5 CSDC2 CTDSP1 CTH CTNNAL1 CTU1 CUL4A CXXC1 CYB5R3 CYP26B1 CYP2A6 CYP2R1 DAPK3 DARS2 DCDC2B DCP2 DDIT3 DENND2D DHCR24 DHRS13 DICER1 DIPK1A DIS3 DLC1 DMAC2 DMXL2 DNMBP DOC2A DOK7 DPH2 DPYD DRAM2 DRGX DSC1 DUSP3 E4F1 EDA EEF1AKMT3 EFHC2 EIF2AK4 EIF5AL1 ELAVL3 ELOA ELOF1 EMC2 EML2 EMX2 EPC1 EPHB1 ERCC1 ERGIC2 ERICH6 EXD1 FADS1 FAM13A FAM161B FAM168A FAM171A2 FAM219A FAM81A FARP1 FASTK FBLN5 FBXL16 FGD1 FGFRL1 FHOD3 FNIP1 FOXRED1 FRAS1 FRY FZR1 GABRG3 GALNT1 GALNT7 GALR1 GAPVD1 GASK1B GCK GGH GLS2 GLT8D1 GMIP GNAI1 GNL3L GOLGA3 GOLT1B GPA33 GPATCH4 GPATCH8 GPD1 GPHA2 GPN1 GPR173 GPR19 GPS2 GRB2 GRIN1 GSAP GTPBP1 HADHA HCFC1 HCN1 HDAC5 HDX HEBP2 HECW1 HEY1 HIP1R HLA-B HLF HMBOX1 HMG20A HNRNPC HOMER2 HPCAL4 HPGD HSPG2 HVCN1 HYDIN IFFO2 IFT54 IGFBP5 IGSF1 IKZF4 IL2RG INPP5K INTS11 IPO13 IPO9 IQCE IRAG2 IRAK1 ISG20L2 ITGA2B ITGA3 ITPRID1 ITPRID2 JADE1 JMJD4 JPH2 KCTD10 KCTD2 KDM1A KDM6B KIF19 KIF1C KIF21A KIF3C KIRREL3 KLF8 KRT18 L3MBTL1 LATS2 LCMT2 LETM1 LGALSL LGI2 LIMK1 LIPG LMF1 LMLN LMTK2 LPCAT3 LPGAT1 LRAT LRIT1 LRP3 LRRC14 LRRC28 LRSAM1 LSM12 LYPLA2 LYPLAL1 LZTS1 MAFG MAFK MAP1B MAP3K12 MAP3K19 MAP6 MAPK3 MAPK8 MAPK8IP3 MARVELD2 MBLAC1 MBTD1 MCC MED16 MED19 METTL13 METTL23 METTL8 MFAP4 MFGE8 MGAT5 MICAL1 MICU3 MKNK2 MLLT6 MMS19 MORN3 MORN4 MPND MPST MPV17 MPZL2 MRM3 MRPL57 MRTFB MSL2 MTCL1 MTCP1 MTFR1L MTMR11 MTMR2 MTSS2 MTUS2 MUL1 MYBL2 MYH11 MYH14 NAA60 NABP1 NADSYN1 NALCN NALF2 NAV1 NDE1 NEK8 NELFB NEXMIF NFASC NFIC NGFR NIBAN1 NOS1 NPHP4 NPM2 NPTX2 NR5A1 NRBP2 NRROS NRSN1 NT5DC3 NUMBL NUP37 NVL NXN OTUD7A OTX2 P4HTM PAK4 PAQR7 PCBP4 PCED1A PCK2 PCYOX1L PDE8A PDE8B PDIA3 PDIA4 PDZK1 PFKM PGAM5 PHETA1 PIAS3 PIK3C2B PIK3IP1 PLCD3 PLCE1 PLCG1 PLCG2 PLD2 PLEC PLEKHA6 PLEKHD1 PLEKHG4B PLEKHG5 PLEKHM2 PLEKHO1 PLPP2 PLRG1 PLXNA1 PLXNC1 PODXL PODXL2 POFUT4 POLA2 POLR3C POU2F1 PPFIA4 PPIL6 PPIP5K2 PPP1R37 PPP1R3F PPP2R2B PPP4R2 PPP4R3B PRICKLE3 PRKG2 PROM2 PRP4K PRRC2B PSMD1 PSME4 PSPH PTGFRN PTTG1 R3HDM2 R3HDM4 RAB30 RAB32 RAB3IL1 RAB4A RAB5A RABGAP1L RALY RAP1GAP2 RAPGEF1 RBM4B RBMS2 RCN1 RELL1 RET RFX3 RGS7 RIMS4 RMND1 RNASEH2A RNASEL RNF157 RORC RPP30 RPS24 RPS6KA4 RPS6KB1 RPS6KB2 RRP9 RSPH3 SACK1H SAMD4A SAXO6 SBNO2 SCAMP1 SCAMP3 SCAND3 SCD SCLY SCN2B SCN4A SCN8A SDC3 SDS SEMA3B SEMA4D SEMA4G SEMA6C SENP5 SERPINB10 SESN1 SETD1A SETD1B SEZ6L SF3B3 SFMBT2 SFPQ SFRP5 SGSM3 SH2B2 SH3BP1 SHANK1 SHISAL2A SIDT2 SIN3B SLC16A3 SLC1A6 SLC20A2 SLC24A2 SLC25A22 SLC27A1 SLC30A3 SLC33A1 SLC35E1 SLC39A5 SLC39A7 SLC44A1 SLC45A3 SLC4A2 SLC6A8 SLC7A10 SLC9A8 SLIT1 SLMAP SLX4 SMARCAD1 SMC1B SMCHD1 SMPD2 SNRPA SNRPC SNX15 SP1 SPHK1 SPMAP2 SPNS2 SPOCK3 SPPL2A SPSB1 SPTLC3 SRC SRCIN1 SSBP2 SSC4D SSTR2 ST14 ST3GAL1 ST8SIA5 ST8SIA6 STAMBP STARD4 STC1 STK24 STMN3 STOX2 STXBP5 SUN2 SUOX SUZ12 SVEP1 SYDE2 SYNGR2 SYNPO2 SYT13 TACR3 TANC2 TBC1D10B TBX4 TCTN1 TEAD1 TENT2 TES TEX30 TFCP2L1 TGIF2 THG1L TIMM22 TIMMDC1 TIPIN TM9SF1 TMCC1 TMED9 TMEM101 TMEM119 TMEM132B TMEM135 TMEM14C TMEM151B TMEM201 TMEM59L TMEM9B TMLHE TMOD3 TMPRSS13 TMX1 TNFRSF19 TNNI3 TOP1 TOR1AIP2 TOX TP53BP1 TPST2 TRIM39 TRIM41 TRIM56 TRIM7 TSC1 TSPAN33 TSR1 TTYH2 TXNL4B TXNRD2 U2SURP UBA3 UBE2J2 UBE2S UBL7 UBTF UBXN1 UCK2 ULK1 UNC13A USF2 USP33 VAT1 VAV2 VCP VMA21 VPS11 VPS26B VPS33A VPS37B VPS4B VPS72 VWA7 WBP11 WBP2NL WDFY4 WDR24 WDR4 WDR76 WDR86 WEE2 WIPI1 WIZ WNK1 WWC1 XKR8 XPO5 YJEFN3 YPEL4 ZBED1 ZBED4 ZBTB16 ZBTB45 ZC3H10 ZC3H4 ZDHHC23 ZKSCAN7 ZMIZ1 ZNF165 ZNF23 ZNF318 ZNF397 ZNF410 ZNF420 ZNF451 ZNF675 ZNF99 ZNFX1 ZP1

Column: 41598_2020_73706_MOESM3_ESM.xlsx-Brain-scf000260_12856; 41598_2020_73706_MOESM3_ESM.xlsx-Common-scf000260_12856
Caption: Identification and prediction of target mRNAs was performed on all DEmiRs (Fig. 2A, Fig. **S2**)  Supplementary Table S2
Genes (798): A4GALT AAAS ABL2 ABTB1 ACACB ACAD9 ACAP3 ACBD7 ACOT2 ACOX2 ACTL6B ACTR2 ACVR1B ADAM9 ADAMTS17 ADCYAP1 ADD2 ADGRG1 ADPGK AFF1 AFG2B AGAP3 AGFG2 AGO1 AGPAT2 AGPAT3 AHR AK2 AKAP13 AMFR AMOTL1 ANKDD1B ANKRD11 ANKRD49 AP1G1 AP1M1 AP2B1 ARCN1 ARFGEF3 ARHGAP23 ARHGAP32 ARHGEF1 ARHGEF10 ARHGEF18 ARID3A ARL5C ARPP19 ARRDC2 ARSK ASPG ASXL1 ATAD1 ATG13 ATOSB ATP11B ATP13A3 ATP1B3 ATP2A1 ATP2A2 ATP7A ATXN1 ATXN7 ATXN7L3 B3GALT1 B4GALT3 BACE1 BAK1 BAX BCL7B BCL7C BCL9 BCR BCS1L BHLHE41 BMP15 BNIP3 BNIPL BRAT1 BRD2 BRPF1 BRWD3 BSG BTBD19 BTBD2 BTBD3 BUD13 BZW1 C1R CA11 CA6 CACNB3 CACNG3 CADM1 CALCOCO1 CALR CAMK1G CAMK2G CAMSAP2 CAMSAP3 CANT1 CAPN6 CARNS1 CARS1 CASD1 CASTOR2 CBLN1 CBR4 CBX1 CC2D1B CCDC157 CCDC60 CCDC93 CCKBR CCN6 CCNC CCNT1 CD55 CD80 CDC25B CDH8 CDK18 CDK5R1 CDK5RAP1 CDKN1A CDR2L CEACAM21 CELF3 CELF6 CEP164 CERS1 CERS2 CFD CHD4 CHD8 CIDEC CILP CLDN12 CLEC11A CLEC2B CLIC2 CMKLR1 CMTM3 CNN1 CNNM4 CNP CNPY1 CNTN1 CNTN5 COBL COG7 COL7A1 COMP COPS7A CPD CPSF7 CPT1A CROCC CRTC1 CSRNP2 CSTF3 CTDSPL2 CTNNAL1 CUL5 CUX1 CYB561 CYP2A6 DAAM1 DALRD3 DCHS1 DCLRE1C DDI2 DDX17 DENND1B DENND5B DENND6A DFFA DGKI DHCR24 DHH DHRS3 DHX30 DHX37 DHX58 DIP2C DISP3 DLAT DLC1 DLGAP1 DNAJC7 DNASE1L1 DOCK5 DOK4 DPH2 DRAP1 DRC3 DRD2 DRG2 DSEL DUSP16 DVL3 DYRK1A EBF3 ECE1 EFCAB5 EFHC2 EFNB3 EGR3 EHD3 EIF2S1 EIF4E2 ELAPOR2 EMID1 EML2 EML6 ENC1 ENG ENKUR ENOX1 ENTPD3 EPB41L1 EPB42 EPHA1 EPHB3 EPS8L2 ERAP1 ERCC1 ERICH6 ESRRA ETNK2 EVI5L EXTL3 EZH1 F5 FABP5 FAF2 FAM13A FAM168B FAM169A FAM171A2 FAM20B FAM81A FBLN7 FBN2 FBXO10 FBXO6 FBXW7 FGD4 FHIP2B FHL3 FIP1L1 FKRP FMNL3 FNDC4 FPGS FRRS1 FRZB FXR1 FZD3 G2E3 GAB3 GABARAPL2 GABRA2 GABRG2 GAL GALNS GAPVD1 GARIN5A GCN1 GDA GDF11 GET3 GIGYF2 GIT2 GLG1 GLUD1 GNAI2 GNAO1 GNB1L GOLIM4 GPD1L GPI GPR12 GPR137C GPR22 GPRC5C GPS1 GPT2 GRID2IP GRIK3 GRIN1 GRK2 GTPBP3 GUCY1A1 GUCY2D GUSB H3-5 HACD4 HCFC1 HEATR6 HHEX HIF3A HIP1 HIP1R HIPK1 HLA-B HM13 HSD11B1L HSD17B8 HSPA14 HSPG2 HTR2C HUWE1 HYDIN IER3 IFT27 IFT57 IGFBP5 IGSF11 IHH IKBKG IL11RA IL17REL IL31RA IL6ST IMPA2 IMPDH1 IMPG1 INF2 INHBC INTS3 INTS6L IPO13 IPO9 IREB2 ISG20L2 ISM2 IST1 ITPRIPL1 IVNS1ABP JAKMIP2 JUP KAT8 KAZN KCNA1 KCNAB3 KCNIP3 KCNJ15 KCNQ4 KCTD9 KDELR3 KDM4B KIAA2013 KIF17 KIF1B KIF21B KIF5A KIT KLF6 KLHL21 KLRG1 KXD1 L1CAM LAMC3 LARGE2 LARP6 LDB2 LDLRAD1 LDLRAD2 LGTN LIMD2 LIN7A LINGO3 LONRF1 LRP11 LRP4 LRRC15 LRRC43 LRRC47 LRRC56 LRRC58 LRRC75A LRRC8A LRRD1 LRSAM1 LYSMD2 MADCAM1 MAGI3 MANEA MAP1LC3C MAP3K3 MAP4K4 MAPK1IP1L MAPKAPK3 MAPKBP1 MAPRE1 MAPRE3 MARCHF2 MARCHF8 MARVELD2 MBLAC1 MBNL3 MECP2 MFAP3L MFGE8 MFN1 MIA MIEF1 MINDY2 MMP15 MPZL2 MPZL3 MR1 MTAP MTCH2 MTFR1L MTMR11 MTMR2 MTSS2 MYH9 MYO1C MYO5A MYOCD NAA16 NAB2 NACC1 NADSYN1 NAV1 NAV3 NCAM1 NDUFB4 NEUROD2 NEXMIF NF1 NFIC NGFR NHS NLK NOC3L NOL9 NOP2 NOS1 NR4A2 NRG1 NRL NRN1 NSMF NUDT16 NUDT6 NVL NXF1 OCRL OLFM1 OPRM1 OSBPL7 OSBPL9 P2RY11 P4HB PABPC4 PACS1 PAIP2B PAK4 PALM2AKAP2 PALMD PANX1 PAPSS2 PARG PCGF6 PCYOX1L PDE1A PDGFB PDZK1 PER1 PEX11B PEX16 PGAP6 PGLYRP3 PGPEP1 PHC3 PHEX PHKA1 PIAS1 PIEZO1 PIF1 PIGY PIH1D2 PIK3C2B PINK1 PIWIL2 PKM PKN1 PKP2 PKP3 PLAC8 PLCE1 PLD2 PLEC PLEK PLEKHG4B PLEKHG5 PLEKHM2 PLEKHO1 PLK2 PLK3 PLPP3 PLXNA2 PLXNA3 PLXNC1 PNRC2 PODNL1 PODXL POLE3 POLG POLR2B POLR3C POT1 POU2F1 POU6F1 PPARGC1A PPM1K PPP1R12C PPP1R16B PPP3CC PPP6R1 PRICKLE3 PRKAG1 PRKAR1A PRKCB PROM2 PRPF4 PRPH PRRG3 PRRT2 PRSS55 PRSS8 PSMF1 PSPH PSTPIP2 PTHLH PTMA PTP4A2 PTPN23 PTPRG PYGB RAB21 RAB30 RAB34 RAB36 RAB4B RAD23A RALGPS1 RAMP2 RAP1B RARS1 RASL11B RASSF5 RAX RBM4B RBM6 RCAN1 RCC1L RCOR3 REG4 RELA RELL1 RELT RERG RERGL RFX7 RHBDD2 RHOA RIMS4 RMND5B RNF103 RNF121 RNF17 RNF214 RNF44 RORC RPS6KB1 S100A9 S1PR2 SACK1B SACK1H SAMD14 SAR1B SAT2 SCAF1 SCAI SCG3 SCN1B SCN3B SDHC SEC22C SELENOI SEMA3G SEMA4C SEMA6B SERPINH1 SETD5 SEZ6L SEZ6L2 SFRP5 SH2D5 SH3BP2 SH3GL3 SHKBP1 SHOX SHROOM2 SIDT1 SIGIRR SIPA1 SLC16A3 SLC1A5 SLC25A1 SLC25A37 SLC25A53 SLC25A6 SLC27A3 SLC29A3 SLC2A13 SLC33A2 SLC35B3 SLC35D1 SLC35F5 SLC37A2 SLC38A9 SLC39A14 SLC39A8 SLC45A3 SLC4A1 SLC4A3 SLC67A2 SLC7A14 SLC7A4 SLC8A1 SMAD2 SMARCC2 SMCHD1 SMNDC1 SNF8 SNRNP27 SNX17 SOCS6 SORL1 SOWAHD SOX9 SPAG1 SPEG SPG11 SPG7 SPINK2 SPMAP2 SPOCK2 SPPL3 SPR SPRED2 SPSB1 SRCAP SRFBP1 SRXN1 SSC4D ST14 ST18 STAMBP STAT6 STEAP2 STK10 STMN3 STRIP1 STRN STX1A SUGP1 SULT4A1 SUN2 SUSD6 SVIL SYDE1 SYNJ1 SYVN1 TAF6 TANGO6 TARBP1 TASOR TBC1D2B TBCEL TBL1X TCF7 TCHP TCP11 TCP11L1 TEKT5 TENM1 TES TFCP2 TGIF2 TGOLN2 THBS2 TIMM17B TLCD2 TLCD3B TLE1 TLK2 TM2D1 TMA16 TMED9 TMEM107 TMEM127 TMEM132C TMEM132E TMEM145 TMEM14A TMEM150C TMEM179B TMEM201 TMEM33 TMEM35A TMEM37 TMEM8B TMEM97 TMLHE TMOD2 TMT1A TNFRSF19 TNNI1 TNPO1 TNPO2 TNRC6A TP53I11 TP53INP2 TPD52L2 TPST1 TRAF3IP2 TRARG1 TREM2 TRIB1 TRIM39 TRIM56 TRIM65 TRIP12 TSC1 TSEN54 TSPOAP1 TSSK4 TSTD1 TTBK1 TUBB6 UBE2M UBE2Z UBL4A UBTF ULK2 UNC80 UPB1 UROS USP2 USP28 USP36 USP46 UVSSA VAMP7 VDAC2 VDR VEGFA VIT VKORC1L1 VPS37B VPS72 WDR48 XPNPEP1 XRRA1 XYLT1 XYLT2 YLPM1 ZBED4 ZBTB12 ZBTB16 ZC3H4 ZC3H7B ZFC3H1 ZFYVE9 ZHX2 ZIC1 ZIC4 ZMYM1 ZNF180 ZNF197 ZNF208 ZNF250 ZNF367 ZNF384 ZNF420 ZNF513 ZNF821 ZNFX1 ZP3 ZSCAN20 ZSCAN31 ZSWIM4

Column: 41598_2020_73706_MOESM3_ESM.xlsx-Brain-scf000478_4389; 41598_2020_73706_MOESM3_ESM.xlsx-Heart-scf000478_4389; 41598_2020_73706_MOESM3_ESM.xlsx-Common-scf000478_4389
Caption: Identification and prediction of target mRNAs was performed on all DEmiRs (Fig. 2A, Fig. **S2**)  Supplementary Table S2
Genes (146): ABCD1 ABHD14B ADGRL1 AGO3 ARHGAP23 ARHGAP45 ARHGAP9 ARHGEF1 ARL10 ARL2BP ARSG ASAH1 ASPG ATF7IP2 ATP1B3 BBX BCKDHA BCLAF1 CALR CAMK2B CELF3 CFAP263 CGNL1 CIRBP CLCNKB CLTB CNOT1 CNTF COA7 COL4A1 CORO2B CTDNEP1 CTSF DAB2 DAPK3 DCP2 DENR DNAJC15 EIF4E2 ELOA EMILIN1 EMP2 EPHB2 EPS15L1 FAAH2 FAM131C FGD1 FIP1L1 FN3K GNAI2 HACD4 HADHB HCFC1 HHIPL2 HIF3A HIP1 HLA-B IDH3B IGSF8 IPO8 ITPRIP KATNIP KCND2 KCNQ3 KDM2B LAMB2 LNX2 LRRC43 LYSMD4 MARF1 MBD6 MBNL3 MCC MGAT3 MOB3A MON1B MYH14 N4BP2L1 NAT16 NAV1 NDNF NMRAL1 NPRL3 OLFML1 OSBPL3 PCNP PEX5L PITPNC1 PLEKHG5 POLR2E PRKG2 PRRT2 PSEN2 PXDN QRSL1 RAB3IL1 RAP1GAP RDH14 RELA RIOK2 RNF121 RNF185 RNF34 RNF44 RXRB SCAND3 SCARA3 SENP6 SETD6 SEZ6 SGSH SH2B2 SIDT1 SIRAL1 SLC16A3 SLC25A34 SLC38A5 SLC6A8 SLC7A4 SLC8A2 SMARCD1 SMURF1 SNPH SOS1 SRCIN1 TACO1 TET3 TGFBR3 THADA TLCD3A TM9SF1 TMEM175 TXNDC15 UBE2S UBXN2A USP11 VPS26B WIPI1 WIPI2 ZC3H4 ZC3HAV1 ZFTRAF1 ZNF160 ZNF197 ZNF398 ZNF827

Column: 41598_2020_73706_MOESM3_ESM.xlsx-Heart-scf000019_10057
Caption: Identification and prediction of target mRNAs was performed on all DEmiRs (Fig. 2A, Fig. **S2**)  Supplementary Table S2
Genes (247): ACOT8 AGPAT3 ANKLE2 ANKRD44 APBB3 APOLD1 ARHGAP11A ARHGEF12 ARPP19 ASTE1 ATP6AP2 ATP8B2 B4GALT1 B4GALT7 BORCS8-MEF2B BRCA1 CALU CAMKK2 CANX CCDC82 CCNYL1 CD44 CDH17 CDK16 CDK18 CELF3 CFAP36 CHCHD5 CLCN2 CLEC1A CMTM3 CNP COL7A1 CRB2 CRHR2 CSDC2 DAGLA DALRD3 DCBLD1 DELE1 DGCR2 DHODH DISP3 DNAJC7 DUSP2 DYRK1B E2F4 EBF3 EEF2 EFCAB5 EHD4 EMC3 EMG1 EPB41 ETNK2 FAM107A FAM234B FARP2 FBXO28 FBXO40 FCN2 FOXRED1 FRMD8 GABARAPL2 GADD45G GAREM1 GHR GPC6 GPR137C GREB1L GSTM3 HBEGF HDAC5 HIBCH HIPK1 HIVEP3 HM13 HMGB3 HSPG2 HUNK IFIH1 IFT140 IFT22 IL11RA IPO9 IQSEC1 ISM2 JAK2 JMJD6 KCNA4 KCNK1 KDM5A KIF27 LCA5 LMO2 LPCAT3 LRRK2 LYPLA2 MAP2K3 MAPK1IP1L MCF2 METTL22 MFGE8 MIEN1 MINDY1 MLLT6 MORN3 MRTFB MS4A12 MTFR1L MTMR7 MYO1C MYO5A NDFIP2 NDST1 NF1 NOP58 NOVA2 NPR3 NRL NRP1 NUDCD3 NUDT8 NYAP1 OLFML2B PACS2 PAFAH1B2 PAK3 PAQR3 PARP11 PCNP PDE2A PDE9A PDIK1L PGAM5 PHLDA3 PIAS4 PIK3R3 PIWIL2 PKD1 PKP2 PLEKHA3 PLEKHM2 PLXNA1 PNPO POU6F1 PPARD PPFIA4 PPP1R16B PPP1R21 PPP1R3B PPP4R3B PRDM16 PRLR PROM2 PRRG3 PSAP PSMD1 PXYLP1 QRICH1 QRSL1 RAB14 RAB29 RAB39B RALBP1 RASA2 RASSF2 RASSF7 RECK RELN RFX5 RGS14 RGS7 RHOQ RHOU RIC3 RNF128 RRP9 RSBN1L RTN4RL2 RUMY2 SBK1 SCGN SDC3 SH3BP5L SH3D19 SH3RF3 SHISA8 SIK2 SLC16A6 SLC38A2 SLC41A3 SLIRP SMC1B SNTB2 SPON1 SRPRA SSBP2 SSH1 SSR1 SSTR2 STARD4 STMN3 SYNDIG1L TARDBP TBC1D1 TBL1XR1 TELO2 TERF1 THBS3 THRB TIPRL TLCD3B TLCD4 TMEM150C TMEM151B TMEM37 TMEM39A TMEM59L TMEM69 TMPRSS13 TMTC4 TNFRSF18 TNNI3 TRIM25 TRIM7 TTC19 TXNL1 UBE2E3 VAMP2 VPS37A WAPL WDFY3 WDR83 XPR1 YJU2 YME1L1 YY1 ZBED1 ZBTB10 ZDHHC5 ZGLP1 ZMIZ2 ZNF250 ZNF774 ZNF91 ZSWIM8

Column: 41598_2020_73706_MOESM3_ESM.xlsx-Heart-scf000314_20127
Caption: Identification and prediction of target mRNAs was performed on all DEmiRs (Fig. 2A, Fig. **S2**)  Supplementary Table S2
Genes (62): ADRB3 AGGF1 ALG6 APEH ARL5A ASXL1 BMPR1A BTBD3 CABYR CASP6 CCBE1 CLCNKB CMTM3 CNOT2 CXADR DGKD DHRS3 DOCK8 EAF1 EIF4ENIF1 EYA3 FGFR2 FOLH1 GPR153 HOGA1 IFT140 IREB2 KLHL17 MCUR1 MMRN2 MORN4 MYL3 NEUROD2 NOL6 NUP58 PAG1 PDE9A PPP1R3B PRDM16 QSOX1 RARS2 RBL1 RELN RIMKLB SIX1 SLC35A1 SLC35D1 SLC40A1 SLC5A7 SORBS1 SPPL3 STK38 TBC1D12 TBC1D2 TELO2 THRB TNNI1 TRAM2 TRPM3 TTC1 VSX2 ZNF197

Column: 41598_2020_73706_MOESM3_ESM.xlsx-Heart-scf000415_13898
Caption: Identification and prediction of target mRNAs was performed on all DEmiRs (Fig. 2A, Fig. **S2**)  Supplementary Table S2
Genes (102): ACRBP ANAPC2 ANK1 ANKRD11 ATP6V1C2 ATP8B2 BAAT BLTP3A BTBD2 CACNA1B CAMSAP1 CDK19 CDKN1B CFLAR CKM CYSLTR1 DCAKD DGCR2 DLC1 DPYSL5 ECE1 EFCAB5 EFNB3 EGR3 EIF4G2 ENO3 EPN2 ETF1 FAM81A FARP1 FHIP2A GABPB2 GAS7 GNAQ GPR173 GTPBP1 HADHA HAPLN1 KAT8 KIF13B LAMP1 LIMK2 LNPEP LRRC8D MAP1LC3C MAP2K2 MICAL1 MKNK2 MRTFB MSL3 NDRG1 NFIC NUDT17 OLFML2A OSBP2 OTULINL OVCA2 PAIP2B PDE2A PDIA6 PEX11B PIAS1 PLEKHM2 PLXNA1 PLXNA2 POLE3 PORCN PPP1R36 PRKAB2 PRKG1 PRSS8 PTPRB RAB22A RAB34 RALGPS1 RBM18 RELT SLC13A4 SLC2A13 SMPD2 SNPH STARD7 STK24 SYN3 TEX38 TMEM116 TMEM51 TP53 TPST1 TRIM9 URI1 UTP23 VASH1 WEE1 ZBTB7B ZC2HC1A ZIC4 ZMAT3 ZNF250 ZNF384 ZNF84 ZNF91

Column: 41598_2020_73706_MOESM3_ESM.xlsx-Heart-scf000714_4624; 41598_2020_73706_MOESM3_ESM.xlsx-Common-scf000714_4624
Caption: Identification and prediction of target mRNAs was performed on all DEmiRs (Fig. 2A, Fig. **S2**)  Supplementary Table S2
Genes (12): ADCYAP1 ASXL1 CHST13 CPSF6 CTDSPL2 MYO6 PIK3R1 PPP1R3F SNAP25 STRN TP53I11 ZFYVE26

Column: 41598_2020_73706_MOESM3_ESM.xlsx-Heart-scf000172_9618
Caption: Identification and prediction of target mRNAs was performed on all DEmiRs (Fig. 2A, Fig. **S2**)  Supplementary Table S2
Genes (40): ADCK2 ALDH9A1 ANKRD52 CADM2 CBY1 CDR2 CHD6 FAM168A FAT2 GARNL3 GCNT7 GMPR GPR180 GZF1 KATNAL1 LLGL1 MAPK1IP1L MOCS2 MRPL54 MRTFB MTUS2 NHSL2 PDLIM3 PHKA2 PIAS3 PIWIL2 PLAGL2 PPP6R3 PXMP4 SAYSD1 SCN9A SDC1 SERAC1 SLC9C1 STRN TIAM1 TLK2 TPRN XPO4 ZCCHC14

Column: 41598_2020_73706_MOESM3_ESM.xlsx-Heart-scf000433_24590
Caption: Identification and prediction of target mRNAs was performed on all DEmiRs (Fig. 2A, Fig. **S2**)  Supplementary Table S2
Genes (119): AACS ABCC1 ABCC2 ACOT8 APPL2 ARHGAP9 ATP1B3 B3GALT1 BCKDHA BMP8B BRAP CDC14A CDO1 CEACAM21 CELF3 CELF6 CERS1 CGNL1 CLEC2B CLIC6 CLTB CNOT6 CROCC CTDNEP1 CUEDC1 DCTN1 DNMBP DSCAML1 ELOVL1 EMILIN1 ETNPPL FAM169A FCHO1 FCHSD2 FHL3 FLCN FRRS1 FRS3 GALE GARIN3 GOSR2 GPR107 GPR61 GPT2 HYDIN IRF5 ITPKB KATNIP KCNQ2 KDM2B MAN2C1 MAP2K2 MAP4 MARVELD2 MBD6 MEGF9 METTL21A MIGA2 MRPS25 MTAP NALF2 NPAS4 NUMA1 NVL PALM PALMD PAQR7 PCDHA13 PCNP PDE9A PEX5L PHF13 PIDD1 PLD1 PLXNB1 PPP1R3C PRKG2 PSEN2 PTCRA QRSL1 RAC2 RAD50 RAPGEF3 RASEF RBM14 RHOT2 RNF34 RNF44 SAMD4A SBK1 SEMA4C SGSH SLC25A14 SLC25A19 SLC25A34 SLC2A11 SMARCB1 SNAP25 SPNS2 STK10 SUPT7L TAF13 TBC1D1 TLCD2 TMBIM6 TMEM116 TMOD3 TNS2 TOR1AIP2 TXNDC12 U2SURP UBE2H UROD WASHC4 WIPI2 YJU2 ZBTB43 ZNF398 ZSWIM5

Column: 41598_2020_73706_MOESM3_ESM.xlsx-Heart-scf000567_33894; 41598_2020_73706_MOESM3_ESM.xlsx-Common-scf000567_33894
Caption: Identification and prediction of target mRNAs was performed on all DEmiRs (Fig. 2A, Fig. **S2**)  Supplementary Table S2
Genes (180): AASS ABCA1 ABI2 ACSL6 ADCY7 ADD3 ADRM1 AGO3 ANKS4B ARF3 ARPP19 ARSK BEND3 BICD2 BOD1L1 CAMK1G CANT1 CASTOR1 CCT8 CD80 CDIPT CFAP52 CILP CLEC2B CNP COL11A1 COL24A1 COL4A4 CPSF2 CRK CRLS1 CRYBG3 CSF1 CTSZ DLC1 DNAJC5 DNAJC7 EDN2 EIF4E3 EML1 EMP3 EPB41L3 ERICH6 EXOC8 F2 FAM124B FAM91A1 FAN1 FHOD3 FIP1L1 FMR1 FREM1 GCA GLRX GLT8D1 GNL3 GPR183 GRIN2A HIPK1 HNRNPA1 HOXA7 HTR1E ICMT IDE IFT57 IGBP1 INTU IPO8 IQCB1 IRF4 KCNA3 KCND1 KCNK6 KIF15 KLHL20 KLHL25 LAMA5 LAMTOR3 LGALSL LINGO3 LONRF3 LRRC58 LRRC75A LRRK2 LRRN4CL LTBP2 LYPD2 LYSMD1 LZTS3 MAFK MARVELD2 MBLAC1 MBNL3 MEF2C METTL8 MMP15 MRTFB MTSS1 MVP NOTCH3 NPC2 NPNT NR2F6 NRG2 NUS1 OLFML1 PCGF3 PEX5L PHF13 PIGX PITPNM3 PLCZ1 PLEKHA8 PLEKHH2 POU6F1 PPP2R5C PROKR1 PROM2 PSMD1 PSME3 PSME4 PYCR1 RAB21 RAB9A RALGAPB RALGPS1 RARS1 RBPJ RFTN1 RGS1 RICTOR RNF20 RORB RPRML RRAS SACK1B SAXO1 SCUBE1 SEC62 SEL1L SEPHS1 SGTB SH3PXD2B SLC16A2 SLC16A3 SLC60A1 SLC6A2 SLC7A6 SLC7A6OS SOD1 SPAG17 SPEG SRRM3 SUZ12 SYN3 SYNPO2L TFPI2 TMEM14C TMEM98 TNPO2 TOX3 TRIM7 UBOX5 UBXN2A ULK2 USP16 USP39 WDR24 WDR26 WDR82 WIPI1 ZAN ZC2HC1A ZDHHC2 ZFP91 ZFYVE27 ZMYM2 ZNF106 ZNF365 ZNF609

Column: 41598_2020_73706_MOESM3_ESM.xlsx-Heart-scf001197_18393; 41598_2020_73706_MOESM3_ESM.xlsx-Skeletal_Muscle-scf001197_18393
Caption: Identification and prediction of target mRNAs was performed on all DEmiRs (Fig. 2A, Fig. **S2**)  Supplementary Table S2
Genes (106): AACS ACOT2 ADCYAP1 AP4E1 ARHGAP23 ARHGAP9 ARSG ATF7IP2 ATP8B2 BCKDHA BCLAF1 CALR CCDC93 CELF3 CGNL1 CLTB COA7 CRCP CSF1 CTDNEP1 CTSF DAB2 DCP2 DCTN1 DHX34 DLG1 DNMT3A EIF4E2 ELOVL1 ELOVL7 EMILIN1 EMP2 EPS15L1 ESD FAM13C FARP1 FASTK FGD1 FHL3 GNB4 GPR107 GPR22 HADHB HIF3A HSPG2 HYDIN ITPRIP KATNIP KCNQ2 KDM2B LAMB2 LDLRAD2 LMTK3 LRRC43 LYSMD4 MAN2C1 MAP4 MBD6 MBNL3 MCC MGAT3 MLLT1 MON1B MPHOSPH8 MYH14 NAT16 NAV1 NDNF NEXMIF P4HTM PCDHA13 PEX5L PHYHIPL PITPNC1 PLCB2 PLEKHG4B PLEKHG5 PRKG2 PXDN QRSL1 RAP1GAP RASEF RHOBTB1 RNF121 RNF34 SAMD14 SEZ6 SH2B2 SIRAL1 SLC25A34 SLC4A2 SLC7A4 SLC8A2 SRCIN1 STK24 TACO1 TBC1D1 TBC1D20 TOR1AIP2 UBE2S USP11 WIPI1 WIPI2 ZC3H4 ZNF197 ZNF398

Column: 41598_2020_73706_MOESM3_ESM.xlsx-Heart-scf000052_33382
Caption: Identification and prediction of target mRNAs was performed on all DEmiRs (Fig. 2A, Fig. **S2**)  Supplementary Table S2
Genes (208): AACS ABCC1 ABR ADCYAP1 ADGRL1 AJAP1 ANKFY1 ANKRD39 AP4E1 APPL2 ARHGAP23 ARHGAP9 ARL2BP ARMC6 ARSG ASXL1 ATF7IP2 ATP8B2 B3GAT3 BCKDHA BCLAF1 CALR CAMK2B CAVIN4 CCKBR CCNG1 CDT1 CELF3 CEP68 CERT1 CETP CGNL1 CLCNKB CLEC11A CLTB CNNM1 COA7 COL4A1 COMP CRTC1 CTDNEP1 CTSF CYB561 DAB2 DALRD3 DCP2 DCTN1 DDX56 DENND1B DHX34 DKKL1 DLC1 DLG1 DNAJC30 DNAJC5B DNMT3A EBF3 EFNB3 EIF4E2 ELOVL1 EMILIN1 EMP2 ENO4 EPHB2 ETV7 FAM117A FAM131C FASTK FGD1 FHL3 FHOD1 FIP1L1 FZD2 GALE GAPVD1 GCC1 GFER GLG1 GOT2 GPR107 GPR153 GPR22 GRK3 HADHB HCFC1 HIF3A HMGA1 HYDIN IDH3B IFT38 INF2 IPO8 IST1 JMJD4 KATNIP KBTBD4 KCND2 KCNQ2 KDM2B KIFC2 LAMB2 LAYN LMTK1 LNPEP LPP LRRC43 LYSMD4 MAG MAN2C1 MAP4 MAPRE1 MBNL3 MBOAT7 MCC MID2 MKS1 MLLT1 MON1B MRPS25 MYH14 MYO9A NAT16 NAV1 NCALD NDNF NES NF1 NLRP6 NMRAL1 NOC3L NPRL3 NR2E3 NUMA1 P2RY1 PAK4 PAQR4 PCDHA13 PDE9A PEX5L PIDD1 PITPNC1 PKN3 PLCB2 PLCE1 PLEKHG4B PLEKHG5 POU6F2 PPM1A PPP1R12C PRKG2 PSEN2 PTCRA PXDN QRSL1 RAC2 RARS1 RASEF RELA RERGL RHOQ RNF121 RNF169 RNF34 RNF44 SAAL1 SAMD14 SCAND3 SCN3B SCN4A SEC11C SEZ6 SH2B2 SHANK1 SHROOM4 SIRAL1 SLC25A34 SLC27A3 SLC4A2 SLC4A5 SLC7A4 SLC8A2 SRCIN1 TAF13 TET3 TMEM53 TMEM8B TOR1AIP2 TRPM7 TSEN15 TSPAN17 TSPAN9 TUFT1 TXNDC15 TYW1 UBE2S USP11 UXT WASHC4 WIPI1 WIPI2 ZBTB16 ZC3H4 ZC3HAV1 ZDHHC16 ZMYM1 ZNF197 ZNF398 ZNF827
